Source: Rummagene, which extracts columns of genes from supplementary tables. Genes are given as human symbols even where the study used another organism, and not in the table's order.

Genes (254): ABRACL, ACP5, ACTR3, ADAT2, AGPAT4, ANKRD10, ANXA11, ANXA2, AOPEP, ARID5B, ARL5A, ASB2, BATF, BCL3, BIRC3, BNIP3, BST2, BTG3, CALM3, CAPG, CAPZA2, CASP3, CCDC141, CCDC22, CCL5, CCR2, CCR5, CCR8, CCRL2, CD2, CD27, CD28, CD5, CD7, CD74, CD79B, CD81, CDK6, CEBPB, CHCHD10, CISH, CMTM7, CORO1B, CORO2A, COX5A, CREB3L2, CREM, CSF1, CSK, CST3, CST7, CTLA4, CTSB, CTSC, CTSS, CXCR6, CYB5A, CYBA, DDIT4, DNPH1, DUSP1, DUSP16, DUSP4, EHD1, ENTPD1, EPHX2, ETS2, FABP5, FAM110A, FAS, FGL2, FOXP3, GADD45A, GATA3, GBP5, GCNT1, GIMAP4, GIMAP6, GIMAP7, GLIPR1, GLRX, GM2A, GOT1, GPX1, GRN, HAVCR2, HLA-DMA, HTATIP2, ICAM1, ICOS, IFNGR1, IGFLR1, IKZF2, IKZF4, IL10, IL12RB2, IL1R1, IL1R2, IL21R, IL2RA, IL2RB, IRAK2, IRF1, IRF7, IRF8, ISG20, ITGAE, ITGAV, ITGB7, ITGB8, ITM2B, ITM2C, KCNN4, KLRG1, LAG3, LAMTOR4, LAPTM4B, LBH, LEPROTL1, LGALS1, LIMD2, LITAF, LRBA, LRRC32, LTA, LTB, LY6E, M6PR, MAF, MAGEH1, MAN1A2, MAP2K3, MAST4, MDH1, METRNL, MMD, MOB3A, MXD1, NAMPT, NCF4, NCOA3, NEB, NEDD9, NFAT5, NFIL3, NHERF1, NIBAN1, NPC2, ODC1, OTUD5, PARK7, PCYT1A, PELI1, PFN1, PHACTR2, PHLDA1, PHTF2, PIGX, PIM1, PIM2, PKM, PLAAT3, PMAIP1, PPM1G, PRMT2IP, PRNP, PSEN2, PSMB9, PTPN18, PTPRCAP, RAB11A, RAP1B, RBMS1, REEP5, RHBDD2, RHOC, RHOF, RILPL2, RNASE4, RPS6KA1, RTKN2, RTP4, S100A10, S100A6, SAMHD1, SAMSN1, SAT1, SDC4, SDCBP2, SDF4, SEC14L1, SELL, SELPLG, SEMA4D, SERINC3, SERP1, SHISA5, SLA, SLAMF1, SLC16A3, SLC35F2, SNX18, SNX2, SNX20, SNX5, SNX9, SOCS1, SOCS2, SPCS1, SQSTM1, SRGN, SRP14, STAM, STAT1, SWAP70, SYNGR2, SYPL1, TAP1, TAPBPL, TBC1D4, TBC1D8, TFRC, TIGIT, TMBIM6, TMEM123, TMEM154, TNFRSF13B, TNFRSF18, TNFRSF1B, TNFRSF4, TNFRSF9, TP53I11, TPP1, TRAF1, TSPAN32, TTN, TYMP, UBALD2, UBASH3B, UBE2L6, UBL3, UCP2, UGP2, UXS1, VCP, VDR, VIM, VMP1, WNK1, YPEL3, YWHAH, ZBP1, ZBTB38, ZFP36L1
Column: JEM_20201329_TableS9.xlsx-JEM_20201329_TableS9-geneSymbol
Caption: as tumor T reg cell markers across species (Fig. 8, C and D; and **Table S9**)  provides a comparison of human gene expression and mouse gene expression in CD4+Foxp3+ T reg cell clusters, as in Table S6  Click here for additional data file

Genes (57): ACP5, ADGRG1, AKAP5, ATP8B4, BHLHE40, BST2, CAPG, CD27, CD3G, CD63, CD82, CD8A, CSF1, CST7, CTLA4, CXCL13, CXCR6, DUSP4, ENTPD1, FUT8, GOLIM4, HAVCR2, HILPDA, HLA-DMA, IFNG, IGFLR1, ITGAE, ITM2A, IVNS1ABP, KLRD1, LAG3, LGALS3, LITAF, LYST, MYO7A, NDFIP1, NDFIP2, NKG7, NR4A2, PAM, PARK7, PDCD1, PHLDA1, PKM, RAB27A, RBPJ, RGS16, S100A6, SARDH, SDF4, SH2D2A, SRGAP3, SYNGR2, TBC1D4, TIGIT, TNFRSF9, TOX
Column: JEM_20201329_TableS6.xlsx-JEM_20201329_TableS6-geneSymbol
Caption: of orthologous genes between the human and mouse tumor-infiltrating CD8+ exhausted T cell subsets (**Table S6**)  provides a cross-species comparison of human and mouse CD8 Tex clusters  Click here for additional data file

Paper: PMC8077174
